Gene lists read by software from the paper's tables and supplementary files (Rummagene). Names were converted to human gene symbols, whatever the organism studied; row order is not kept.

Genes (5): AMH, CYP17A1, CYP19A1, FSHR, HSD17B1
Column: tr-33-049.nxml--Gene_name
Caption: primers. The primer sequences for AMH, FSHR, CYP17A1, HSD17B1, and CYP19 are shown in **Table 1**  Primer sequences for Q-PCR analysisβ-ActinReverseAMHFSHRFoxl2CYP17A1HSD17B1CYP19A1

Paper: PMC5266376
